Gene lists read by software from the paper's tables and supplementary files (Rummagene). Names were converted to human gene symbols, whatever the organism studied; row order is not kept.

Genes (1502): MARS2, CEP70, TRIM67, STIMATE, SLC25A20, KIRREL1, FBXW12, MTX2, NBPF1, AGL, HESX1, CCDC71, TINAGL1, NPAS2, ABCB10, ZDBF2, ANAPC1, TMEM87B, PFN4, PADI6, ASNSD1, TMEM178A, ABHD14B, FCGR3A, ICMT, PLS1, PLD5, UBE2F, GSK3B, GJB5, ACKR2, SNX7, PPIL3, KLF15, ATP1A2, KAZN, PIGM, XPR1, DHX9, LSAMP, NES, ZNF669, ACTN2, SFTPB, ACTR2, TMEM9, TBX15, TMEM37, CHST2, NUDT17, WDR33, SNIP1, TRIM62, MKNK1, EMILIN1, CSDE1, IKZF2, CELSR3, GPX1, RAD54L, CDCA7, LRP1B, GEMIN6, PGBD5, TTN, KCNT2, TUFT1, PKP4, AP4B1, C2orf68, DSTYK, SIKE1, TSLIG1, TP73, MED18, YARS1, MAP3K2, TYW5, THADA, ACTR3, TLR5, ARL6IP5, MSTN, GTF2E1, TSLIG2, RIIAD1, HDAC11, GTF3C3, NTNG1, ACOT7, GBP1, ABCB6, LRRTM1, STRN, CACNA1S, FAHD2B, MCM2, VANGL2, TIMM17A, KYAT3, SHISA4, ALS2, E2F2, VAMP4, PRAMEF20, TCHH, LIN9, CACNA1D, EMC3, CAPN13, ADORA1, PDPN, CIMIP6, RFX5, H2AC18, FBXO42, MT-ND3, ATR, XPC, SRSF4, SLC15A2, CASP10, ARPC2, NUP35, IRS1, MAGI1, NT5C1A, DDX18, PDIK1L, FCGR1A, ESPN, LNPK, ZC3H12A, AGBL5, H2BC21, RHOU, LRRC38, EIF1B, MIIP, CDA, IP6K1, RIMKLA, CERS2, FBLN2, PARS2, TBC1D8, LRRC42, PPIE, DRC8, CTNNB1, GNG4, ARF1, SLC39A10, SELL, CACHD1, CYP4A11, MGAT4A, RABGGTB, NBPF9, SYPL2, COL7A1, TTC31, PRRC2C, IGFN1, NIPAL3, LYPD6, INPP5D, CYP4A22, DAW1, ASB3, SLC35F6, TMOD4, RNPEP, KISS1, DENND6A, AMY2B, TAF12, SYT2, NR4A2, EDEM3, TDRD10, ACVR1C, TSPAN2, BIRC6, GEN1, RASGRP3, EIF2AK2, MYD88, SHE, KANSL1L, AGO4, NABP1, BCAS2, VPS45, CRIPT, NCKAP5, NPR1, KCNH8, ORC1, ALK, RHOQ, TOMM20, RABL3, CASZ1, ELMOD3, CKS1B, C1orf198, NXPE3, TMPPE, STT3B, CELF3, ZNF512, CPS1, CAPN2, GPD2, KLHL17, TRPC1, KHDC4, HLX, CD8B, RAB17, NR1I3, ARHGAP29, AFTPH, NPHP4, MCFD2, MMP23B, GPX7, EIF2D, GALE, CCDC181, ASTN1, IWS1, TENT5B, TBC1D23, MRAS, CC2D1B, HEATR5B, RERE, TF, CFAP91, RPL5, PREB, CTH, DISC1, CCNYL1, CAND2, STAB1, ERLEC1, MRPL20, CAP1, FLVCR1, DES, PLXND1, TRMT61B, PRPF40A, BHLHE40, INHA, CISH, SCN7A, ALDH1L1, SRM, PSMA5, ZNF124, CASQ2, WNT9A, COL9A2, GNL3, SLC19A3, HRH1, DTNB, NDUFS1, IL18RAP, ADAR, TDRD5, RND3, PRRX1, TNFRSF18, JTB, PHACTR4, TPRA1, ITPKB, PMS1, MPC2, ST6GAL2, PRAMEF17, NDUFAF7, NUCKS1, CEBPZ, IRF2BP2, RBM5, KCNF1, TRIT1, DYNC2LI1, DHDDS, FBXO11, SLC4A1AP, TRIM45, INKA2, NHLH1, MYBPHL, PTPN14, ZSCAN20, FMO4, GNLY, DNER, SH3BP4, CENPO, CXCR1, GALNT15, ANTXR1, AGPS, TOE1, PTGS2, H3C13, CERS6, SLC35A3, TWIST2, AHDC1, ZCCHC17, ARL5A, SPATA17, PDE12, NECTIN3, CDCA8, MAP4K3, HEATR1, KHK, IL17RE, ATAD3C, YPEL5, RYK, MSH6, RGS5, C2orf80, TSLIG3A, ANKRD28, ACOT11, SSBP3, NBPF10, PLCXD2, REV1, GMPS, PI4KB, PARP1, TAS1R1, CGGBP1, ICA1L, HNRNPCL1, KMO, RBM43, B3GALT1, MRPL35, YOD1, VAMP5, VWC2L, CACNA2D2, IER5, ARHGEF33, COL8A2, C1orf115, TNFRSF8, DHCR24, ALPL, DRC1, GLI2, RAB3B, DNAJC10, NT5DC2, EBNA1BP2, FSAF1, CADPS, ANKRD44, PDE4DIP, LTBP1, STON1, GPR35, EBLN2, DPH2, CHN1, PPP1R21, DYNC1I2, APH1A, FMNL2, DOK1, ARL8A, NXPH2, EPHA8, MPV17, NFE2L2, OR4F5, CHRNA1, NBPF20, CRTC2, SLC41A3, ITGB3BP, ZNG1B, CHPF, CCNL2, MMACHC, PEX13, FAM168B, AHCTF1, STPG1, UBXN4, KCND3, IGFBP5, PTPRF, CDCP2, PIKFYVE, MIGA1, PHF13, GRM2, DCBLD2, PEA15, MOBP, TRIM54, GLB1, PHOSPHO2, ANKZF1, SLCO2A1, TRIB2, MAPRE3, ESYT3, EPHB2, METTL13, EPHA3, TRAIP, KLHDC8A, PAPPA2, PTCH2, SLC25A38, ACTA1, KANSL3, NOS1AP, NOC2L, RPE65, FAM43B, TMEM222, SCN9A, PGAP1, PLEKHM3, ZNF852, SLC49A4, C2orf69, SPRED2, PIGF, THOC7, MNDA, MTFR1L, ITGA10, FCGR3B, DNAH6, CHMP2B, EGR4, PROM2, IGSF3, ZNF362, SEC16B, ODF2L, GPR156, XPO1, ARF4, HSPA6, ARL6, EEF1B2, MBNL1, TLK1, TRAK2, PRDM16, S100A3, PSMD4, PSMD1, PLCD4, DUSP12, SEC13, TSACC, KCNK3, METTL6, IGSF8, SMC6, PRKAR2A, IL1R1, COA5, NEU4, XRCC5, TIMMDC1, MUTYH, C1D, FANCD2, RLF, GALNT13, ZBTB41, RAD51AP2, MAGI3, DDX20, LYPLAL1, NIT1, KLHDC8B, DHX36, PARP14, UQCRC1, NBEAL1, ZDHHC3, RNPEPL1, GCA, SLC20A1, ARPC5, SCN3A, NFU1, TTC21B, CNOT9, URB2, SERINC2, GABRD, AKR7L, CALML6, PHTF1, LRP2, LOXL3, RNF187, GALNT14, TPRKB, ZBTB17, EIF2B4, PLEKHN1, SEMA3G, EPHA10, PTGFRN, DUSP11, ERMN, ARMC8, FARSB, GPATCH2, HCRTR1, ARIH2, CD164L2, GULP1, EPHA6, MDH1B, MDH1, ADAM17, SCYL3, FAM131C, QSOX1, MRPS25, SMYD2, CYBRD1, NME7, MR1, PROX1, CREG1, NOL9, ANKRD13C, CNTN6, BABAM2, DARS1, SNX27, PGM1, MSL2, PJVK, ARHGEF3, ORMDL1, GBP3, RRP9, SH2D6, RCOR3, PRPF3, CD302, SNRK, MAPKAPK2, ZNF621, MT-CO2, SPINK8, BEND5, SERBP1, TMIE, LZIC, CNNM4, PKLR, GLIS1, PATJ, CLASP1, ACTR8, PRAMEF1, CHAC2, TIA1, TOP2B, EFHD1, SCAP, NOTCH2, KLHL41, LYST, TWF2, PLCL2, TRNT1, SCN5A, DRAM2, TRIM58, ROPN1B, CIMAP3, LRRC58, KIF15, ACAD9, LAMC1, ID3, NAA50, ARID4B, PROS1, ADSS2, SAP130, TESK2, IGSF21, WWTR1, GMCL1, ANKRD30BL, STK39, NOP58, SEC22B, UROC1, MBOAT2, HYAL3, PPFIA4, MREG, GPAT2, F3, HAPLN2, SSU72, TCEA3, INKA1, CHCHD6, CEP104, CLCA4, ASIC4, KDM3A, BEST4, ZNF502, MTF2, AGMAT, RTCA, KAT2B, WNT7A, PACC1, RHOC, VAV3, POU3F1, WDR75, RXRG, OGG1, HP1BP3, CCT3, GOLGB1, YTHDF2, ARPP21, ANKRD45, CPOX, RSAD2, PRKCE, FARP2, NLRC4, MYCL, GRM7, TMEM50A, IMPDH2, IQGAP3, B3GNT7, KCNA2, ADAMTSL4, NDC1, PARD3B, ATAD2B, TMEM198, TTC21A, MTHFR, ZNF326, THAP3, HOXD1, MAL, CSF3R, TTC32, GJB3, LGALSL, RNF2, CAMK1G, SCN11A, HFM1, MCM6, UCHL5, LRRFIP2, S100A5, EFHB, SLC40A1, PRKRA, ZBTB7B, CORT, HDAC1, CYTIP, ARL13B, SACM1L, RHOA, EVI5, S100A6, VIT, UBE2E3, NEK4, IL17RD, UTP11, VILL, NEXN, SRSF11, EML6, TSSK3, PDIA5, CAMKMT, CHI3L2, DPH3, OR4F29, GXYLT2, WNT4, PCBP1, GPC1, RPF1, ABCG5, PTPRG, DNALI1, THAP4, LRRN1, ATP6V1C2, PPP2R3A, EIF4G3, CRB1, VAX2, TFPI, BMP8B, JMJD4, KIF3C, ZNF35, RMND5A, PPP1CB, TMEM183A, PSRC1, CTSS, GRIP2, ZFP69B, IQCB1, DNAH1, ITGA9, IFIH1, DPM3, PIK3R3, USP19, NICN1, PRAMEF5, DYNLT5, CNIH4, TNNI3K, PHLDA3, AIRIM, ULK4, CLIP4, LURAP1, AMT, DNAJC5G, HEYL, DAPL1, TRH, VMA22, SH3BP5L, ZNF662, TTLL7, ARHGEF16, USP24, PCNP, SRGAP2, UBR3, P2RY12, RBMXL1, FER1L5, RUMY2, NGF, KIFAP3, ACTR1B, CYRIA, AKR1A1, HCLS1, MISO1, ST6GALNAC5, RNF25, RNF144A, GSTM5, SATB1, PNKD, MIX23, D2HGDH, ZYG11B, WDR6, FAM124B, ZNF501, GIGYF2, PRAMEF9, FGD5, IL36R, GMPPA, VPS72, TMCC1, SSUH2, ADCY5, NGEF, WNT10A, CLASP2, TTC39A, UNC80, DTYMK, PRPF38A, SLC35F3, NYAP2, CFAP92, CD34, ZC3H6, CNOT11, PADI2, NCF2, PDE6D, CTNNA2, AMY2A, GORAB, BCAR3, CEP63, ZNF2, SCP2, ERCC3, SLC4A3, HAAO, CLK1, KIAA0319L, SELENOI, LYPD6B, SUSD5, MECR, ADAM23, XRN1, SEMA4A, TMEM39A, KBTBD12, KYNU, ZNF672, C2orf76, ALG6, KCTD6, IL18R1, LYG1, NID1, MRPS14, SRGAP3, NIT2, APLF, CAMSAP2, SGO2, IFI44L, C1QA, PRDX1, RRAGC, CRYGA, PNO1, PRAMEF6, CRIM1, VPS54, ANKRD36, FAM178B, ITIH3, AGTRAP, ELK4, PDIA6, SPCS1, DYSF, MOB1A, WDPCP, ZNF385B, SMYD3, TNFRSF9, SF3A3, NCK1, ALS2CL, TEX264, EYA3, HS2ST1, FCN3, EPC2, KPNA6, TMEM214, SLC4A7, CD46, EHBP1, GYPC, COL3A1, CHCHD4, SLC25A33, CALM2, PLEKHH2, RHO, AJAP1, STAT4, COX17, SETMAR, LYZL4, MTR, MAP4, CDC20, C1orf54, FAM167B, UAP1, ERC2, DPYSL5, ATF3, GLT8D1, CRACDL, FMO5, SLC66A3, EAF2, ZCWPW2, DNAH7, PODXL2, HES2, CLDND1, CCDC74B, GPR17, GLMN, ACOX2, EAF1, ZMPSTE24, LBR, INAVA, DUSP2, TFDP2, SMPDL3B, UBL4B, SOCS5, OSBPL9, SEMA3F, TRIM17, SCTR, POLR3C, LGR6, ELP6, OSCP1, CLCC1, STAG1, SPAST, OLFML2B, DNAJB4, SLC8A1, YIPF4, SLC30A1, BTF3L4, PTCD3, S100A11, ALX3, LYPD1, RPP14, KCNJ9, FBXO36, CCDC27, ABHD6, EML4, ERRFI1, ECE1, NTRK1, TM2D1, TRIM63, PRAMEF19, PTH1R, RAB10, MEGF6, CSPG5, TMEM163, OR4F16, NUP133, ACBD6, MACO1, UBE4B, ASB14, SSR2, PLGLB2, MFAP2, ING5, ACTG2, WDR26, ADD2, MST1R, EFCAB14, AUNIP, EDEM1, FOXN2, CMSS1, PYGO2, PRPF38B, TNNC1, CCDC88A, EFNA3, KCNS3, FN1, SF3B4, FBXO6, DBT, IAH1, METTL21A, PHLDB2, MST1, FCER1G, TSNAX, DHX57, CDV3, COMMD2, SMIM12, ATOH8, PRAMEF25, DCDC2B, TP53I3, ASCL5, PCP4L1, BROX, C1orf122, ATRIP, IL17RC, FAP, IARS2, MON1A, MEMO1, PSME4, GBP2, ANXA4, SCRN3, ACKR3, MATN1, CGREF1, PRAMEF8, ADAM15, CEPT1, NKAIN1, DCAF1, TNNT2, DUSP10, ARID1A, PDE1A, STAM2, FHIT, TMF1, ZNF148, DISP1, PRAMEF15, SPRR2G, CAB39, CWC22, DMAP1, UMPS, ATP2B4, SLC22A15, LONRF2, MARK1, PLXNA2, PLB1, KCNH7, NEK2, KNCN, EIF4E3, ST6GALNAC3, ZNF684, PDCL3, GPR137B, FRMD4B, H2AC20, ARHGEF2, FILIP1L, EIF5B, SEC22C, TCAIM, OLFM3, FOSL2, ZNF281, CELA3A, PAQR6, IL1B, RSBN1, LRIG2, C1orf167, ATP6V1E2, TAMM41, USP48, HES4, FDPS, NSL1, OSBPL10, SPATA21, PRADC1, CDC73, EPRS1, B4GALT4, MT-CYB, PLA2G2C, PLXNB1, ZEB2, TIPRL, KRABD1, TMEM54, H6PD, SP140L, MYL1, SH3BGRL3, MT-ND6, SLC19A2, RGS8, AGO1, STXBP5L, UCN, SP140, TOGARAM2, UBA7, CHML, RBM45, SULT1C4, MSH4, SLMAP, TOR1AIP2, SNAPIN, ZBTB40, SPDYA, PPOX, OVGP1, JAGN1, ELOVL1, ZNHIT6, AKR7A3, GATAD2B, CADM2, DPT, MRPL44, GRIK3, KRTCAP3, SPEG, PRRT3, MTIF2, SRBD1, PBXIP1, TPRG1L, NGLY1, USF1, TMEM131, CNRIP1, FAM20B, MPP4, PRAMEF22, CLCNKA, PTPRC, IL17RB, TNFRSF14, MRPL55, ATP2C1, FCGR2A, GPN2, WBP1, SLC44A5, BSN, CYP20A1, GPATCH4, UPP2, DUSP23, ILDR2, REG1B, SOWAHC, LAMB2, S100A13, EXOG, C1orf162, PRAMEF7, MACF1, UBXN11, IGSF11, DYRK3, ECEL1, TEX46, FBLIM1, TMEM108, HSPG2, CAPG, CDK11A, DNAJC27, NIBAN1, ASAP2, USP34, ESRRG, PGBD2, LRP8, ANKRD35, SLC25A24, PTRHD1, ZKSCAN7, FCRLB, TAS1R2, BCL9, NECAP2, SLC9C2, RNF223, INO80B, UTP25, BMPR2, STARD7, CDC7, RRP15, SIX3, COQ8A, TRMT10C, SMYD1, KCNK1, TMEM61, DZIP1L, BMP8A, AAMP, DFFA, FAM117B, SCAMP3, ROBO1, NEB, NEGR1, PFKFB4, C2orf42, PDHB, HSPB7, STAT1, ACVR2A, MED12L, PRKAA2, DAB1, ANKRD36B, EOGT, SRPRB, CENPL, GPHRA, DNAAF10, DCST2, ALG1L2, MPZ, THUMPD2, FBXO40, ASTL, ILKAP, PEX14, SLC11A1, CTDSPL, ENAH, SH2D1B, ZNF593, AP1S3, COA6, HNRNPU, MFSD6, AUP1, RGPD8, VANGL1, KDM5B, MRPS21, SLC3A1, PSEN2, ZMYM1, GAD1, C1orf146, NEURL3, FNDC5, KIDINS220, NDUFAF3, C2orf15, YBX1, HTR1F, XKR8, PASK, KLHL20, CRYGD, STAC, PTPN18, RPS6KC1, ATXN7, SAMD13, ATG4C, DDOST, ARHGAP31, TMEM81, RBM15, METTL8, ALKAL2, LRRN2, MINDY1, PHGDH, RFTN2, TARBP1, H3-3A, TOMM70, ITSN2, TNFSF4, MPL, DR1, PRICKLE2, NPRL2, PPM1J, TOR3A, CATSPERE, SPC25, NUDC, SPTBN1, GALNT3, C1orf216, WDR54, RPS27A, POLR2D, PRDM2, PELI1, STX12, CYP4Z1, TTC13, MGAT5, SESN2, CAPZB, PAFAH2, LMOD1, C1orf94, ISG15, MYOG, MYL3, RIF1, RER1, FNDC4, PLEKHA3, REG1A, AK4, KCNJ10, HNMT, GOLGA4, ORC2, MAEL, PRUNE1, CITED4, HDLBP, WDR12, CD86, MYLK, UROD, BRK1, KIF2C, SANBR, ZNF496, CNTNAP5, DPP10, ERMAP, TMEM35B, BCAN, VRK2, OTOF, ADPRS, FRZB, ROR1, PPCS, NAB1, SYT11, SLC2A5, TNS1, PTPRU, LMNA, ATF6, TLCD4, RO60, POGZ, OSGEPL1, ASTE1, SLC39A1, CEP170, PDE4B, PLEKHA6, CAMTA1, TEX261, PID1, RUMY1, ZNF678, DDI2, RFX8, KIF21B, SORT1, DPP4, TMEM169, RPAP2, PBRM1, PRAMEF14, TIMP4, SFPQ, ERBB4, DNAJC8, CRYBG3, TACR1, SLC23A3, UBR4, RARB, ZNF804A, HS1BP3, CDKN2C, IFT25, IBA57, KANK4, WDSUB1, LDLRAD2, CNTN4, YY1AP1, ITPR1, DHRS9, SMARCAL1, AFF3, GAP43, PPP1R12B, ZBTB11, GRHL1, TUBA3D, EHD3, KLHL23, SEC61A1, RPN1, NPPC, SWT1, LMCD1, RPSA, LARS2, HPDL, DNAJC13, CD8A, SLC30A3, MTF1, MUSTN1, IFI6, IFI44, PIK3C2B, CNST, PTGER3, MTHFD2, PLOD1, SYT6, VCAM1, CX3CR1, STK11IP, ABCG8, KIF26B, ATP6V0B, C1orf159, ACVR2B, SPEN, CD58, ZFP69, NLRP3, TUSC2, LPIN1, SERTAD2, MTMR11, DNTTIP2, UBE2Q1, OMA1, LRRFIP1, B3GALT2, SS18L2, ELAPOR1, SATB2, CPO, BRINP3, PADI3, TNFRSF1B, ARHGEF19, ALCAM, HTR6, PRAMEF2, CHCHD5, BZW1, RIT1, TMCC2, ATP8B2, GON4L, ECRG4, POLR1A, USP21, FOXO6, SLC41A1, HNRNPR, CAMK1, GPR157, NCOA1, ODR4, HECTD3, EFNA1, GREB1, PROK1, PCBP4, C2CD4D, DPH5, RALGPS2, IFT70A, MEX3A, RALB, GPN1, NUDT16, NPHP1
Column: Table4.XLSX-Sheet1-Gene
Caption: P < 10−5. A comprehensive list of SNPs and genes is provided (Supplementary Table **S4**)  SNPs interrogated for interactions between genotype and the effects of aging on the expression of functionally-significant genes  Click here for additional data file

Genes (1438): ST8SIA5, SRRM1, LGI3, CAVIN2, INO80C, GNAS, PLIN3, COL1A1, BLTP3A, EPHA8, PRMT5, RNF43, SLC9A6, SOCS2, ZC3H6, HHATL, PTGFRN, ACP5, SLC1A5, IGSF3, SEL1L, ADAM23, SMU1, ABCA6, ERMN, RETREG1, NTSR2, POLR2A, TRADD, PIN1, FOLH1, GPR22, IL34, SCUBE1, SEMA3B, CCDC54, ATP5F1B, ALDH18A1, CLCN6, YIPF1, SPP1, RERG, CPXM2, ARAP2, GRB7, HNRNPA1L2, NDUFB7, GIMAP5, AKR1A1, KIAA1549, STEAP2, RALGAPA2, TMEM178B, FCGR2A, PSEN1, VWA7, DHPS, CACNG8, VPS11, VAV2, THRAP3, IFT172, TMEM198, PPP1R12A, MYO1E, PTK2, THSD7A, GDI2, TIMCC, ATCAY, OPALIN, PRKAR2B, STUM, RNF38, RPS8, GDAP2, ZDHHC9, HBG1, LYPLAL1, C5, ANTXR2, MID1, ANKRD52, NKX6-2, HERPUD2, GRIN1, TUT7, LRRTM3, PRDX5, TERF2IP, CYTH4, GREM1, LAMP1, HLA-DMA, ACBD4, THAP7, LIN7B, PDE1C, ADRA2B, STK10, PURB, CDH20, PCDH10, ITGB4, GJC2, ABHD14B, RPS2, KIAA1549L, CDYL, INO80B, APC, BACE2, ERBB3, MCUB, CC2D1B, DNM1, PPP1R3C, SRXN1, ASIC4, OR13A1, PPP1R3E, TRAM2, RBPJ, ASRGL1, NPM2, ALOX12B, ETNPPL, DUOX1, VILL, ATP6V1B2, SRP14, NAP1L3, RASSF2, RNASE1, SNAI3, IL27RA, RALY, TMX4, ATP5MC3, BLMH, ZNF548, GLIS2, CPNE8, CHRM4, MMP14, SHB, TSPYL2, PCBP4, ANKRD13D, MEX3A, ZNF469, PC, EIF3F, TIMP2, ACSBG1, C2CD4C, SLA, GRM3, FAM78A, ST3GAL6, NINJ1, LMF2, CCL2, CDK8, GALNT6, FUCA2, NMRAL1, NR3C2, FBXO2, SLC4A2, RPL27A, TTC21A, BUD31, ASB2, RPRD2, USP11, SNRNP35, APOBEC3C, G6PD, RPL7A, SLC10A7, TMEM219, CNDP1, BRWD1, RPL28, TMEM51, PDE4B, PLD1, THYN1, PPP1R36, TSPAN33, GFAP, ARL2, USP45, PEX5, PRDM16, AMD1, SHD, TSSK3, KCTD16, TMTC2, NFATC2IP, TMEM200C, IL17RE, GLDC, CCDC92, MAGEE1, RPL15, HSPB6, SGCG, FAM107B, CD151, PICK1, CA8, LTK, UGDH, SEMA3C, AASDH, REX1BD, MFSD2A, PDRG1, HLA-F, EGFLAM, STXBP3, DHRS7C, PDE6B, HPSE, DCTN5, WAC, ZNF354C, HSP90B1, ZNF677, TULP2, LEMD1, SEC24B, PITPNB, LDHD, VIPR2, SMURF2, RASL11B, NAAA, RHBDL3, CHRD, ASPDH, DUOXA1, SULT4A1, RAPGEF4, LDAF1, TFAP4, POLR2G, MAGT1, CDH15, RAB3B, RPL24, NCOA5, DHRS2, RNF7, AR, B3GALT1, RPS27, RASAL1, UTRN, NGLY1, RAC2, STXBP2, SIL1, RPL39L, N4BP3, STRN4, MT1G, SOX4, LOX, OSBPL11, TSPAN19, TLE2, NXPH2, FAM162B, TNFRSF11B, MBNL2, INAVA, ARPC2, RGCC, C10orf90, ID4, MMGT1, MGLL, CASZ1, SOX21, MEIS3, SDF4, RPSA, OTUB2, MICU3, MGST2, ACTR8, COL25A1, ICOSLG, FAM168A, GPR12, NPFFR1, SPPL2A, TNFAIP1, APOBEC3G, PHACTR2, ATAD3C, KYAT1, TARBP2, SNTA1, RGS3, CPNE6, KLF16, CTNND1, MTG2, PRSS8, CARS1, EIF2S2, MXRA8, TOPORS, SSR2, BRIX1, ELOVL1, GPD1L, RANBP17, CCDC88C, NDUFB4, SIK3, C6orf141, KIF6, CNP, HCN4, AGPAT5, TMEM125, LAMC1, R3HDM1, HSPBAP1, SNTB1, DYRK2, MT1F, ECRG4, RPL13A, DOCK6, SEC24D, VENTX, PLEKHA4, HCK, SCUBE3, TIMM13, HMSD, BTBD2, PSD4, ARHGAP44, NWD1, CACNB3, BRD10, CAMK4, HDDC2, RPS6KA1, MAPK3, NAA20, FRMD4A, GNB1, XBP1, VMA22, VPS53, APLNR, BRPF3, TSPYL1, ALDH1A3, GDAP1L1, ZNF530, BBLN, SLC16A11, TOX2, TMED10, PID1, DYNC2H1, CKAP4, ZSCAN31, SGK2, SLC35D2, MYO16, RPS4Y1, TMEM72, PRPF31, ALOXE3, SLC35D3, TOMM40L, RNF10, ELMOD1, SMIM17, JAM2, DCAF12L2, COL5A2, MYRF, ARK2C, NFATC3, ZNF184, VDAC3, RFX2, MEF2C, KAZN, ITGA5, ETV6, PRUNE2, SGIP1, CACNA1A, STK4, R3HCC1, XAB2, CPEB4, PWWP2B, NIBAN1, TAF6L, ANXA2, OSM, ZDHHC3, PSMC2, MYOF, MEAF6, MAGI1, TMEM151A, ADCY9, ZNF83, VWA1, SEMA4A, OTOS, FBXO48, TOM1L1, CTNNA1, AHCY, GPR37, USP51, PCDH15, USP12, NPC2, UCHL1, CAMK1D, SH3TC2, MVB12B, CDC42EP1, AACS, ENPP2, DIP2B, OTOF, CAT, GDNF, CXADR, TBC1D15, ZNF438, LPCAT3, RUNDC3B, R3HDM2, IGF2BP2, MBLAC2, TBKBP1, PTK7, EFNB3, EPHX4, ACVR2A, WWC2, ADCY6, SNTG2, HIP1, CNR1, SLC44A1, SRPK3, AIF1L, ZFR2, GLIS3, FAIM2, ADI1, PARP3, FGD1, TMEM273, SNTB2, TMEM42, SOWAHC, SULF2, POLR1H, TTLL6, SKI, SLC35G1, PTGR1, CLIC4, TRAPPC12, IFNAR1, AMBN, RASD2, LIMD1, CACFD1, PSPN, RLIG1, HSPA8, LPXN, ARHGEF9, RPL6, ANO4, COL4A1, SLC9A2, SPSB1, EMILIN2, ETFDH, DYNLT3, RPS5, PITPNM2, CHRAC1, NOSIP, UCP2, ADRA2A, ADORA2B, POU2AF3, KLHDC1, NOTCH2, PPME1, WNT7B, IL1RAP, RSBN1, S100P, SH3BGRL, TRAF5, DOC2A, FAAH, SHANK3, CLTA, FKBP14, SFT2D2, ITPKB, ITFG2, STK40, PRKCB, ZNHIT2, ADCYAP1R1, CAPRIN1, ENPP6, HK2, RAB2A, WDR47, DMTN, GFM2, RNF126, MAOA, GPR26, MICAL3, B9D1, FIBCD1, UBA52, MGAT5, ELAPOR1, ELOC, HPSE2, CYP27A1, ARFGEF1, PALD1, PLK4, RAD54L, CLNS1A, ARHGEF3, BOK, NUDT19, ENHO, PIP5K1C, PDE2A, CCDC50, FAM76B, SRP68, NHERF2, ZBTB48, CLEC2B, RPS15A, ABHD11, RPL10, IL23A, CHERP, CD59, DHX33, ABHD2, SPG21, ADCY1, GGH, FBXL12, DMKN, MTMR14, MGAT4B, S100A3, EPOP, RPL18, NLGN4X, PDPN, PDE10A, TMEM98, EFR3A, APH1B, HMCES, PDGFRA, PRKG2, HSBP1, SHC3, SCN1B, PCED1A, FGR, CGRRF1, RPL11, TENM1, MT1H, PCSK1, ATP2B1, NDRG1, TUBGCP6, CLSTN2, SEMA6B, H2BC12, GRIK1, RPL10A, TRO, P4HA1, PSCA, RFLNA, TRIM67, DNAJC24, KIAA1755, ARRDC4, DUOX2, JMJD1C, FCGR3A, HARS1, PNO1, C1QTNF12, PHYHD1, LGR4, SSX2IP, CAMK2G, CREBL2, FAM53B, CLDND1, URM1, LRFN2, ZSCAN21, MRPL13, IDH3G, AGGF1, TIMP1, RPS12, GALNT10, FZD5, NDN, PIEZO2, EBAG9, RPS14, UCK2, PLAT, SDSL, UHMK1, TYW1B, CLIP1, CALML3, USP27X, ZDHHC1, IQSEC1, ADPGK, CD34, CDK5R1, CLCA4, CNTFR, IQCN, SACK1G, NLRP3, BMP4, ANGPTL7, COL4A5, UBR3, BEST4, MDK, DCLK1, IFI16, OVOL1, SLC44A5, PDCD2L, VRK1, LPAR6, KCTD13, MYO1D, SEC14L1, COPRS, HDAC7, JAM3, DLEU7, FRYL, DCHS1, STARD5, KCNQ3, ACOT2, ELAPOR2, GSTM4, RNF6, VPS45, MRAS, PIP4K2A, PRIM2, WIPF1, EEF2, RIF1, IER5, COPS6, RPS9, SMCP, RTL8C, MAL, GPR179, RALB, CSRP1, CRYL1, BEX3, CSTB, C1QL2, MOG, FAM169A, NRP1, DDX24, DNAJC3, SLC25A14, DNM1L, PAK6, FZD1, ECM1, CYFIP2, UBXN11, DDX49, CDC5L, SMPD3, HOGA1, TMEM165, MDFIC, TMEM201, SLC25A45, NPHP4, PHACTR3, FLNC, ZNF575, TTYH2, GDF10, TMEM63C, CERCAM, TMED3, RASSF7, CYP2U1, PRKCQ, C14orf93, RNF207, FAM91A1, UNK, EIF3L, ISCU, TMEM44, TMEM144, KIF21B, LUZP1, ORMDL3, HPX, CDC50A, FRS3, HADHA, FRAS1, PRR5, XKR4, GSTO2, SNAP91, CALU, RBX1, BTBD17, TMEM14C, PAX2, GUSB, TRIM66, PTPN3, EPAS1, EP300, COL5A3, ISLR2, C11orf87, TF, C1orf21, CDKN1C, ALDH1A2, LRRC61, RTL8B, RALGPS2, NAPB, RPL37A, GFOD2, VGLL2, RABGAP1L, DMRT2, SOD2, LMAN1L, HS3ST4, PSME4, CACNA1G, STXBP1, KCNN3, YBX3, MAX, TUBB4A, N4BP1, ZSCAN12, OLFM1, PMP22, ACP1, ENTPD2, NPIPB3, ZNF485, AARD, TMEM132B, GNPDA1, TARS1, PTPN14, FBXO3, THRB, RPL36AL, PIK3R1, EMX2, TIFA, RPL17, ZBTB43, RYR3, SLC30A1, CHKB, HS6ST3, KLF15, DROSHA, NDUFS4, LMO7, GPR146, RHOU, KDELR1, BAALC, PLEKHA5, PTPN13, CIC, UBE2H, SLC22A17, ALPK3, ASAP1, USP20, ATP9B, RBFOX2, IFFO1, SVIP, ZNF510, IPO11, ADAMTSL4, FXYD7, IL17RC, ZNF555, SLC4A11, VPS51, AXIN1, PFAS, ATP2C1, SEMA4G, VAT1L, RENBP, LIMK2, GAK, IKBKB, SLC26A4, ZNF561, C2orf69, NOP53, EMP1, COL9A3, LAMP2, CERS2, KCNN1, ST18, CDO1, LINGO2, LAMC2, FKBP8, RPS4X, YPEL4, AZGP1, CFAP91, FGFR1OP2, CHRNA3, RBBP5, RBM4B, IRX3, ST6GALNAC6, CORO6, TUBB2B, RPUSD2, PATL1, SEMA6D, ALCAM, EDIL3, LPGAT1, RTL8A, SLC18B1, CEMIP2, SMPD1, TNFRSF1A, CBFA2T3, ANLN, GOLGA7, AXIN2, ADAM8, HSD11B1, PRKAB2, RRAS2, PLOD2, MMP16, WWOX, TYMS, VANGL1, RPLP0, NXN, ORC4, GLB1L3, SEC61A1, USP2, TTI1, RPS3A, TAF9, IPO13, PHLDB1, EPB41L3, TMEM167B, FBXL19, ITPK1, KDR, NOP16, ACACB, RSPO2, EXOC1, PLAG1, MKNK2, GOLGA3, SVIL, PAQR7, C3orf70, SYF2, PRSS12, ZRSR2, ABHD14A, MAPRE3, H1-2, SPATA9, RAP1A, TBC1D8, CD53, VTA1, SNX14, TPST1, MRPS21, DYSF, PFKFB2, NABP1, PHYH, RAB15, CA13, UNC5A, TENM2, CYCS, PLEKHF1, CCDC80, ANXA7, CD6, NME4, AREL1, RECK, SULF1, PDE8A, NDUFB8, BEST3, LOXL4, FRMD4B, STK3, EDNRA, ST3GAL4, MET, ETNK2, RNFT2, SLC45A3, THEM4, POT1, TTLL7, TMEM235, PLEKHG2, LARGE1, RGMB, CCNY, MANF, NEDD9, GRAMD1C, NXPH1, CDH19, CIAPIN1, RNF13, ZMYND8, SLITRK2, ETHE1, MIF4GD, TEP1, GRN, PLAGL1, NCKIPSD, FLT1, EPHA4, BOC, GRIN2D, CAPN3, KIF17, RPH3A, AMOTL2, PPP2R3A, ARPC5, FGFR3, TMCC3, SEPSECS, SLC6A15, HHIP, TAGLN3, ZNF518B, TRIM61, CASP12, PYCR2, PARM1, APPL2, SYTL2, GLRX, SPATA46, ASAP3, NINJ2, TMC3, TRIM33, PGAP3, FBN3, MAPK8IP2, PLAAT5, RAB2B, C5AR1, TYRO3, ARID4B, GRM2, AMH, ZNF804A, RND3, KIF13B, UPRT, AGTR1, B4GALT2, MAGED2, USP43, AFAP1L2, C19orf38, PRRG1, LANCL2, HNRNPA1, SAXO6, EPDR1, PLP1, COL4A4, RAB11FIP4, GRHL3, VEGFC, PTGS2, ZFP57, PRNP, CALY, AMER2, NAB1, TSPYL4, PLCL1, ARSJ, ATXN1, SSR3, MLXIPL, KCTD15, MAGED1, CNOT6, RACK1, FBXO7, EVI2A, NRG1, RORB, FA2H, MSANTD2, FTO, PRDM11, AMPD3, ERFE, LMO3, RFX1, PPP2R5A, DPY19L4, F3, DTX1, CXCL14, RNF4, RAI14, ERGIC3, TPRN, THUMPD1, ANKRD34A, CRACDL, SLC7A5, RPL4, KIF26B, ST3GAL2, PLLP, HSPA2, EPHA6, PIK3C2B, MMP24, RNLS, PLD5, TRH, PHF3, MS4A6A, ERP29, DLGAP1, ZNF581, DPP7, PABPC1L2A, TBX5, MAST2, SLC39A7, CARD6, BBOX1, ATP6V1F, GMCL1, BIN1, EEF1A1, NEK6, TBC1D30, WSB2, HLX, PLIN5, RIN1, TP53TG5, ZNF34, LIPA, SOX5, SEC16B, PYDC1, PGK1, ADH5, FAM50B, RHOBTB2, RDH10, TNNT2, EDA2R, GPR173, CPOX, TRAK1, TFPI, WIF1, C2orf72, LMTK1, SUMF2, KCNAB3, RNF166, FSTL1, ABCA1, RNF152, BRINP1, UNC5C, HNRNPU, ITGAV, LARS1, CASKIN1, HIC2, SLC6A5, CREB3L2, DOCK10, SP5, TMEM39B, MEOX2, QTRT2, BCAT1, L3MBTL2, LMTK3, RXRG, RIMS4, ARHGAP27, SPATA2, MACROD1, CFAP410, FN1, STMN1, CEP120, FRMPD2, PAG1, RPS6, PRDM2, ARHGEF6, DCAF5, UGGT2, ARHGAP42, CTBP2, TBC1D1, BSCL2, PTPRH, CACNB1, SPTBN4, FCHSD1, AK5, DOCK5, SH3RF3, PELI3, GCAT, TCHP, ATF6, OSTC, FBXO34, SLC1A1, ECEL1, RPS27L, CYB561A3, RGL1, FAM76A, CC2D1A, PYCR1, KLK6, PRR18, RNF111, TFE3, PYCARD, TSNARE1, RXRB, PTN, GALNT1, RNPEP, LEPR, PTX4, GABRB3, DDIT3, FUT9, DHRS12, PLAUR, NUPR1, HYCC1, PKMYT1, SLC46A1, GPC6, CRISPLD1, SBSN, BCL7A, UQCRFS1, CAMK1, MAG, VASH1, MAPKAPK2, GLDN, S1PR5, SEC14L5, PPM1N, CRABP2, RXRA, SHMT2, DCX, PDIA6, LRRC1, PCYT1B, MDC1, MOSPD2, FIS1, UBE2F, HIF3A, SNCB, RHPN1, SLC39A14, KAZALD1, SAT2, CNKSR2, CDH1, CCDC59, MPZL3, CLIC1, CA10, SLC9A9, DCUN1D5, DDR1, TP53INP2, KCNN2, MBNL3, SYNJ2, EPHB2, PDP1, TNFRSF21, TMCC1, APOL3, TFDP2, GPR107, THBS2, AGPAT3, C1R, CHCHD3, AMOTL1, ASAH2B, TMEM179, CLIP4, SLC12A1, SOX13, TSPOAP1, LRGUK, BAX, SMYD2, PODXL, BRAT1, TMEM52, FNDC9, CLASP2, CIMAP3, GXYLT2, NECAP1, MND1, ATF4, ZNF114, ANO6, RCAN2, ASCL1, CPLX3, CCDC88A, CHAMP1, EDA, PDZD7, TOB1, TNFSF12, HBG2, MRPL15, KCNK10, FGF17, HDGF, BCHE, DYNC2I2, HPN, CLDN11, NPHS1, ZNF365, PSRC1, LARP6, RORC, NPAS2, CPEB2, LRRC14B, RBMS1, MVP, HBZ, ADAMTS2, SLC19A1, HMGCL, CNTN2, ADAMTS4, TRIP12, HLA-DQA2, ACR, UBE2M, ADCY5, CASD1, TESK2, TMEM196, EIF3M, NECTIN2, PRICKLE2, SPOCK3, PMPCB, PI4KA, SLC9B2, RHOG, SART3, ETAA1, TAMALIN, CPLX4, CFH, BMPER, PPIB, PRKAR1A, RAB4B, EMC10, WDR86, CLOCK, GJB1, WEE1, MPZL1, RAB3IP, HMGN2, QPRT, GAB1, PWWP2A, COL9A1, NDUFAF3, TMED9, KALRN, ZNRD2, LITAF, ARVCF, HAUS7, TMEM192, REL, MRPS35, NCEH1, NELFA, OSBPL1A, GTF3C5, SLC25A18, PPIG, ALDH1L2, CDIP1, TMEM91, MCF2L2, IL1R1, SIGMAR1, FGFR1, METTL15, ABTB2, EIF4EBP3, PAN3, SLCO3A1, RPL18A, USP6NL, LPCAT2, ZC3H18, RUNX1, C16orf86, DAB1, FBLN2, AKAP12, SRSF7, PEX11B, PALM3, CARMIL3, GPR137B, SLC39A1, RICTOR, CNTN6, NAP1L2, GATM
Column: Table1.XLSX-FDR_0_05-Gene_Name
Caption: FDR of 5%, 1446 distinct age-related genes across all regions were identified (Supplementary Table **S1**)  Age-related genes whose expression is correlated or anti-correlated with chronological age, across all regions investigated  Click here for additional data file

Genes (833): OR8B3, TP53TG3B, LAD1, FBXL8, GOLGA6L2, TMEM202, FAM170B, ARL11, MMP27, ACTL8, KRTAP3-1, NDUFA7, TEX11, SACK1D, CXCR1, UGT3A1, GALP, FTMT, F11R, MT1H, SPTA1, B4GALNT2, RPS4Y2, VGLL1, MYOG, BIRC5, CD28, DSG3, LMX1A, H4C6, BRS3, NAA11, IQCJ, PLA2G4F, P2RY1, ARGFX, GATA3, SLC9A4, CCDC70, ENPEP, TM4SF5, ZNF578, GABRR1, CLIC6, GOLGA8J, CLDN8, FRG2B, KCNK18, OR2T10, CYP2F1, PTCHD3, SLC36A1, SPINK6, ENPP6, LONRF3, PF4, RNASE6, CLSTN1, VCX2, MINDY4B, CD247, CD1C, TM2D3, COL19A1, ENTHD1, CDKL5, TRIM10, RAD21L1, ZEB1, CLEC2A, KERA, APOL4, RGPD3, ZFY, SCN8A, C2orf78, GPRIN1, HOXA1, URI1, ZNF804B, F13B, WFDC5, ADAM30, LIPI, TSPO2, CYP4B1, TAS2R3, OR2H1, LCE1A, OR1G1, NDC80, KCNJ15, RGS8, TMEM190, VIP, USP9Y, OR13C9, OR4N2, DSPP, XAGE5, FGF8, NLRP4, FOXA1, EVX1, PATE2, BSX, GPR32, MAS1, SPRR2G, FBLN2, SLC36A2, FGF23, DDX47, IRX4, OR6C68, GPR26, LYPD2, NTRK1, RIMBP3, UBA52, SLX1A, WNT3A, SUN5, C16orf78, HS3ST6, MS4A7, OR1C1, MROH2A, HLA-DQA2, KLHL4, RBMXL3, HOXB7, LCE1F, NLRP11, PTGER3, MAPK15, SLA, C1orf87, MOS, SYT2, PAGE3, RPS11, MMP1, CDH3, CHRNA3, FER1L6, TCF7, CAMP, RGL2, OTOL1, INSL6, PDCL2, GAPDH, XCL2, GJA5, MYH8, NPY2R, SLAMF8, CATSPERD, TRPC3, TASL, CRLF2, OR52A1, REG4, H2AC8, HARBI1, CXCL6, H1-5, FGF3, UNCX, TSBP1, TRIM40, VIL1, NKX2-3, STYK1, KCNRG, SNN, SERPINB5, MEPE, RAET1L, SELENOP, ARHGAP11B, RDH12, RIN1, NKX2-4, LCE3A, DUSP21, SLC35A1, GHSR, MS4A6E, TMPRSS15, KRTAP4-12, ELOA2, RALGPS2, CLDN1, OR10G3, DENND4C, KIR2DL4, IL33R, H4C2, BLOC1S3, ENPP7, CFHR5, SLC13A4, OR6X1, IFNL2, EOMES, C22orf15, CGB8, MUC16, LIM2, AKR1B15, LIPK, BPIFB3, TRAT1, AFM, PLSCR5, OTOP2, KATNAL1, RSPO3, ZNF584, OR13F1, SLC17A4, CCDC83, CLDN7, GSTT1, BPIFA3, OR2L2, TGM7, FOXP2, PGLYRP4, MYRFL, TP53TG3, ST14, APOBEC3A, OR8K1, TATDN2, CDH12, SYK, OR2A4, PAX9, PAX4, TREM1, OR2A1, KRTAP6-1, CAGE1, ELSPBP1, PHOSPHO1, IL17REL, IDO2, APOA5, XCR1, DMRTC2, LRRC52, OR7A5, NCR2, GABRG3, SLAMF6, GNG13, HLA-G, SP8, KCNH5, TBX5, ART5, UGT2B17, GALR3, FERD3L, MEP1A, CCL19, SERPINB4, NTS, SLC4A5, SERPINB10, GUCA1C, FCAMR, IFNA5, ABCC2, NLGN4Y, FCRL4, TLR7, TBX22, R3HDML, GBP5, HTR3A, ZP2, CALR3, SLC6A19, DPYSL2, ACOD1, MMP26, NTMT2, ITGB1BP2, SLC6A5, TPH2, NPIPA7, C20orf173, MYADML2, VAMP2, PPBP, REX1BD, BTF3, IL1RAPL2, IL13RA2, MAGOHB, ALOX15B, USP17L7, ASZ1, GNAT1, SIGLEC5, H2BC3, CD80, UGT2B15, CCL18, OR52B2, HCRTR1, PLCXD2, SPDYE4, PRKACG, CLEC17A, GJB2, F2RL2, CHRM3, FOXI3, RHOXF2, C11orf96, NOP14, OR2AK2, PSKH2, TTLL3, TBXAS1, RASSF6, CPN2, ZBTB38, CIB3, OR8D4, SLC6A20, MSGN1, UBD, TBPL2, LECT2, GDA, CASQ1, OR4N4, CXCL13, UBQLN3, MCCD1, PLEKHN1, LRRC8E, CNBD1, RBBP8NL, NEUROD6, PLA2G2D, DUSP29, KRT82, TEX47, MT-CO2, AQP10, SCGB1A1, KCNJ5, FAM47C, UNC93A, GPR139, CIMIP1, SLC2A2, LRRC3C, OR2B6, CFC1B, PLAC8, VTCN1, NYX, TRIML2, OTC, ANXA8L1, VENTX, PF4V1, EFCAB8, BEX1, TCEANC2, CD40LG, ATXN1L, SLC5A7, ZNF177, MS4A4E, OR8D1, DPPA2, UGT2B28, IGF2BP1, GPBAR1, XKR3, HOXA2, OR11H7, H2AB1, CLNK, RNASE3, OR52W1, TPBG, RPS4Y1, NBPF14, CYSTM1, SAMD7, MS4A10, FMO5, SIRPG, COL21A1, MPC1L, ESX1, SPATS1, CD3E, NRTN, SERPINA11, CCT8L2, SCP2D1, DENND5A, ACSM2A, A1CF, PARD6G, SEC14L3, NBPF6, TAAR6, CRYBG2, DPRX, SESTD1, ACP1, GPR101, LRTM1, OR7A10, SERPINB12, DEPDC1B, NPHS1, PALS1, CLIC4, TFDP3, SCTR, VEPH1, ZNF93, CCL3L3, LIPM, CD163, ACTL9, FCGBP, HOXB8, IQCF5, MS4A4A, ITLN2, PGLYRP3, SEPTIN14, MFSD2B, CSDE1, OR6F1, WDR64, PDGFRA, OR51B5, TMEM11, SERPINA4, ANG, FMR1NB, NTAN1, SNORC, RASEF, H3C10, OR2G3, UGT2A3, H1-3, ADH1C, UBE2U, KRTAP4-7, CHST4, SLC15A5, GAGE2C, OR2L8, ZNF708, WNT6, KLHL6, EGR2, LRIT1, NUTM2F, KBTBD13, ADH4, FBLN7, RLN3, TPST1, LDHAL6B, BTK, TIMD4, LYZL1, KNCN, SETD7, TRIM59, PIK3CG, CREB3, ACBD5, EXOC3L4, MAGEB16, MOGAT3, ATP6V1H, MBNL3, RNF144B, LCE2C, LHX8, RXRG, CDRT4, OR4A47, PROKR2, RPTN, TMEM119, RTP3, GPR82, IFNA14, MAGEA2B, RPL13A, NT5DC4, GHRHR, LCN9, ZPLD1, ECH1, OCSTAMP, MAP3K19, OVOL2, CYP11B2, RGS13, IQCF3, SACK1B, PAGE1, PTPN11, PIK3R2, CATSPERB, SLAMF1, KRTAP19-3, CD1B, KCTD14, MT1HL1, GRAPL, LRRC55, MUC15, FREY1, SERPINB7, PRAMEF18, OPN1LW, PFKFB1, OR10A2, DYDC1, FAM76B, SLC44A4, OR1L6, SERPINA9, C8orf74, CDK20, KLHL33, MAGEC2, BOD1L2, NEBL, SPRR2B, SPATA3, C1orf105, ANXA8, DPPA5, GPR78, CD164L2, TSGA13, HOXC11, ALLC, TPO, IL26, APOF, GML, KCNA10, GPR142, EIF1AY, TBC1D21, OR5AK2, HCLS1, AQP2, GLP1R, SLC22A24, SERTM1, HLA-DQA1, CLDN24, FRAS1, PRSS57, MARCHF10, ACTL6B, GSDMA, RHEBL1, ARHGAP40, TEX36, ACTL7B, RHCG, SIGLEC10, MRC1, DNTT, FAM9C, SIRPB2, IGFL2, OPN3, UNC5D, GHRH, REG3A, MUCL3, TGFB1, MMP12, CASP14, POU4F2, RXFP3, EPYC, LGALS9B, CYLC1, LRRC15, CT45A1, KRT35, FBP2, KRT80, CHAT, CAPZA3, PRDM7, SDR42E1, OR5B21, SFTA2, SPACA5B, TMEM236, DCC, SLC7A7, FOXI2, RNF186, BNIP5, FPR1, TAS2R7, MBD5, ISX, OTOP3, OR7D2, CTAGE15, MAJIN, OR1L4, C11orf21, TSHB, C16orf90, TRIM64B, SAGE1, CEACAM3, C7orf33, CIMIP7, TREML4, RFFL, FANCD2OS, COL25A1, RPL10, CPN1, KRTAP21-1, SLC30A3, KRT73, OR2T4, POTEC, DEFB136, TAS2R38, NOTO, GARIN5B, UTY, CCDC170, AMELX, LYPD4, NPBWR2, CD86, PRB4, IL20RB, DYNLRB2, H2AC13, ANKDD1B, ADCY10, AGR3, TULP1, DESI2, CLEC19A, CEACAM16, USP17L22, FYB1, HYAL4, C4orf51, SCRT2, RPA4, FPR3, CRHBP, OR6B2, MAGEB2, CENPF, PSMB11, TCN1, SIGLEC15, DSG1, SLC17A8, MGME1, PIANP, RBM46, CLPTM1, KRT27, ANTXRL, PLD1, CXCR6, FPR2, DDX3Y, IL18, RPL10A, EVI2A, SYTL5, ALAS2, GUCA2B, IRX3, F9, OR1L3, AQP6, MAGEA6, CLRN2, LACTBL1, ATAD2, GPX5, CYTL1, KRTDAP, TBX20, SIRPD, TMIGD1, TMEM114, PAGE5, TRPC5, OR13C3, SMAD6, RPL18A, MTREX, TRIM72, HEMK2, PRSS36, CLEC5A, NPHS2, PLSCR2, MEP1B, RPL28, KRT15, OR1Q1, CCDC198, WFDC10A, ACSM4, NEIL3, ECHDC3, PLEKHS1, CD1E, CTNNA3, GDF10, INSL4, FSCB, GSC2, TNS4, OR10G7, GALNTL5, ANKRD66, SERPINA12, H2BC9, IL1R2, KMO, CYP2A13, DMRTB1, NUP210L, UGT2B7, PPM1E, GAGE2A, XPA, PSG4, OR52N2, RAB4A, AADACL3, KIR2DS4, ZNF284, WFDC8, PSG3, OR52I1, POPDC3, CCDC81, ZPBP2, AMTN, TRAF3IP3, TOPAZ1, LBX1, MGRN1, MMS22L, ACTL7A, STOML3, UBTFL1, HMCN1, EDN2, ZRANB2, OR7G3, SOWAHB, MLANA, GOLGA6C, RPS8, TMEM170B, PPL, TAS2R43, ALKBH4, POF1B, SPATA31D1, ATP6V0C, CAMKK1, KCNH1, ZNF311, OLAH, SLC36A3, CER1, SLC26A5, HRG, NXF3, ANKRD30A, CHRM2, IL36RN, KDM5D, ERCC1, HLA-DMA, GP9, IGF1, MIOX, CCDC17, TCL1B, DEFB131A, DOK4, CCR4, PPIAL4E, MC2R, HBG2, CLEC1B, XAGE3, GPRC6A, FTL, PLEKHM2, SCGB1D1, IQCF1, IL7R
Column: Table5.XLSX-GENE_fdr05x_res_list-Gene_848_distinct
Caption: old (61–70 years) individuals at the significance level of FDR of 5% (Supplementary Table **S5**)  Differentially variable genes, identified using Levene's test, across brain regions (at significance level FDR 5%). The far right-hand column indicates whether expression dispersion decreases with age  Click here for additional data file

Paper: PMC4971101
